Paper: PMC10243915 (part 16 of 17)
Source: Rummagene, which extracts columns of genes from supplementary tables. Genes are given as human symbols even where the study used another organism, and not in the table's order.

Column: uxad037_suppl_supplementary_table_s1a.pdf-460-XAGE1
Caption: the pSS group compared with the control group, which are shown in Fig. 1A, **Supplementary Table S1**  Click here for additional data file
Genes (25): CDYL, SCX, SSC4D, PDLIM4, CCDC142, GIPC2, BRAF, PGAP6, KRTAP10-2, CFAP36, CPLX2, GLDN, DRAM2, ZNF322, ETAA1, SPTA1, SMAD7, FAM53A, TFAM, FAM90A7, DUSP23, TMTC1, OR4K15, RAB38, ZNF550

Column: uxad037_suppl_supplementary_table_s1a.pdf-461-LOC100131223
Caption: the pSS group compared with the control group, which are shown in Fig. 1A, **Supplementary Table S1**  Click here for additional data file
Genes (27): GAGE12G, CEP72, DSC2, CFI, TRHR, NLK, AP4B1, PARS2, HS3ST3A1, UNC5B, SCUBE1, LZTS2, ADCY9, PPIL1, PHLDA1, SOD1, RPS6KA3, SUPT7L, THEMIS2, KDM3A, CA2, PPP1R12C, NLRC3, DERL3, DHRS12, KRTAP5-4, CCDC22

Column: uxad037_suppl_supplementary_table_s1a.pdf-464-SNX16
Caption: the pSS group compared with the control group, which are shown in Fig. 1A, **Supplementary Table S1**  Click here for additional data file
Genes (21): LSM11, CHRNB3, SPEM1, HCRTR2, PHACTR4, RYR1, ZNF785, GPRIN3, XRRA1, ABHD12, PIERCE1, CCL25, SPDYC, PRKAA1, PRSS23, SERHL2, ZNF787, LYG1, UGT1A4, FAM43B, ZNF580

Column: uxad037_suppl_supplementary_table_s1a.pdf-465-MIR514-2
Caption: the pSS group compared with the control group, which are shown in Fig. 1A, **Supplementary Table S1**  Click here for additional data file
Genes (26): EYS, PRG2, PTMS, ANKRD9, CREB3L4, MT1X, MAN2C1, SENP3, HSD3B1, OR2K2, C19orf38, CCL5, OR6C4, MAGEC3, COL9A3, KRTCAP3, GP6, DELE1, ITIH4, HMGB1, KIAA0930, ELP1, TM9SF2, TERF2, USO1, GPR156

Column: uxad037_suppl_supplementary_table_s1a.pdf-466-CIRH1A
Caption: the pSS group compared with the control group, which are shown in Fig. 1A, **Supplementary Table S1**  Click here for additional data file
Genes (23): TRIM44, PDE4A, PRKACG, GABRP, KHK, PIK3CA, DEPP1, OR14A16, JMJD7, NUP155, PTPN20, EXD1, SHC4, SCGB1D2, PAPPA, PCSK1N, TNK1, CLOCK, ZNF445, MCL1, MICU3, SYNJ2BP, ANKRD44

Column: uxad037_suppl_supplementary_table_s1a.pdf-467-LOC644690
Caption: the pSS group compared with the control group, which are shown in Fig. 1A, **Supplementary Table S1**  Click here for additional data file
Genes (25): TSPYL6, FHAD1, OR52J3, MRPL9, SLC4A4, GJB2, RBM8A, PTPRT, RD3, TRIB1, TFE3, S100P, TIGIT, CSGALNACT2, PCARE, DUSP7, PAQR5, PUS10, PIGB, DPP9, TMEM98, KDR, PRAMEF20, ATP5MC1, XAGE1B

Column: uxad037_suppl_supplementary_table_s1a.pdf-468-LOC728364
Caption: the pSS group compared with the control group, which are shown in Fig. 1A, **Supplementary Table S1**  Click here for additional data file
Genes (25): RNASE1, ZSWIM2, PGM3, GGTLC1, SLC16A3, ARL17B, NCAPH, MYH6, PSMD13, PSMD5, TAFA1, METTL15, PFKFB4, CASKIN2, MTAP, ZNF649, PRICKLE3, MAP1S, BTN1A1, ABCC11, KLF7, H4C7, THNSL2, CYP2C8, ACSS3

Column: uxad037_suppl_supplementary_table_s1a.pdf-470-LOC642968
Caption: the pSS group compared with the control group, which are shown in Fig. 1A, **Supplementary Table S1**  Click here for additional data file
Genes (23): GNE, SFN, SPDYE1, DPYSL4, TSR3, TPM4, FARS2, STK3, CNTD1, FHL2, RPS4Y1, ZKSCAN4, TBC1D25, MCEMP1, KIRREL3, UCN, MEMO1, TMCC2, FAM151B, DDR1, POGLUT2, PPM1A, TMEM255A

Column: uxad037_suppl_supplementary_table_s1a.pdf-471-LOC643365
Caption: the pSS group compared with the control group, which are shown in Fig. 1A, **Supplementary Table S1**  Click here for additional data file
Genes (28): HYOU1, SETMAR, AP2S1, GHR, MTHFD1, ADCK5, ALG6, SRPK1, SPAG16, NDUFB6, TIMM17B, KLHL6, PPM1B, RFC5, MFHAS1, OTC, ZNF778, HGH1, C18orf54, SMPDL3B, MAPK13, GJA3, RANBP9, MIA2, MRM1, CCR3, SPIC, LIPE

Column: uxad037_suppl_supplementary_table_s1a.pdf-472-MIR523
Caption: the pSS group compared with the control group, which are shown in Fig. 1A, **Supplementary Table S1**  Click here for additional data file
Genes (29): ACTRT2, GGCX, CASP8, ERMARD, OR13C4, DEFB119, SHOX2, SRD5A2, TMEM214, HTRA4, MYO7A, MBNL2, FAM25C, OGFOD3, GZMA, KCTD9, FRMD5, WT1, FOLR3, GYS1, TRNAU1AP, DIXDC1, SPATA31G1, ZNF235, ACSM2A, ASAH2B, NOMO3, GJB1, MKKS

Column: uxad037_suppl_supplementary_table_s1a.pdf-473-PAGE2
Caption: the pSS group compared with the control group, which are shown in Fig. 1A, **Supplementary Table S1**  Click here for additional data file
Genes (26): GJB4, FGF17, TAFA5, FBXW2, VENTX, KRTAP4-1, SREBF1, CTSD, TNFRSF11B, P2RX5, SOST, F2RL1, GATAD2B, UBE3D, ZNF611, RPL34, ANKRD35, GPANK1, TOX3, NOL4, NSMAF, SIT1, CIB4, KRT23, PSMD11, KIF6

Column: uxad037_suppl_supplementary_table_s1a.pdf-474-SMNDC1
Caption: the pSS group compared with the control group, which are shown in Fig. 1A, **Supplementary Table S1**  Click here for additional data file
Genes (21): KICS2, LCN15, MGAT3, CCDC66, FAM47C, SPIN2B, DENND4A, FPR2, TADA1, TAAR6, PSD, ALPK3, GPHA2, YY2, SLC5A6, EFHC1, EBF1, RHCE, ALDOB, PPP1R2B, SLC10A1

Column: uxad037_suppl_supplementary_table_s1a.pdf-475-LOC650651
Caption: the pSS group compared with the control group, which are shown in Fig. 1A, **Supplementary Table S1**  Click here for additional data file
Genes (24): HES3, OR10A2, WASHC1, NOL7, CCDC25, ING1, DNAJC2, OR8J1, ZNF692, ADGRG4, MRPL57, WDR83OS, CDC40, OTULINL, MACIR, NECTIN1, MDFIC, MYO5C, PIP4P2, DNAJC24, ZNF581, SLC25A5, C2CD5, ADIRF

Column: uxad037_suppl_supplementary_table_s1a.pdf-476-MBLAC2
Caption: the pSS group compared with the control group, which are shown in Fig. 1A, **Supplementary Table S1**  Click here for additional data file
Genes (23): TMEM237, POLI, SPINT1, YARS1, ZNF780A, KCNIP2, FGF16, SDR16C5, TBC1D3H, ZDHHC7, DEFB124, RPL37A, ZNF10, PCDHA9, ZNF844, CIPC, NCSTN, THRSP, NSDHL, PTPRE, C12orf76, ALK, TP53TG3

Column: uxad037_suppl_supplementary_table_s1a.pdf-477-APEG1
Caption: the pSS group compared with the control group, which are shown in Fig. 1A, **Supplementary Table S1**  Click here for additional data file
Genes (24): PCDHAC2, ROMO1, DCAF7, NEFM, MOS, ZNF608, GABRA3, MSTO1, IRF3, SALL3, CLEC4C, BCAP29, TXN2, CAND1, USP31, BTNL3, USP32, GAGE10, CYP3A5, DYNLL2, GNAI3, CYP4V2, UEVLD, PSG2

Column: uxad037_suppl_supplementary_table_s1a.pdf-478-LOC652418
Caption: the pSS group compared with the control group, which are shown in Fig. 1A, **Supplementary Table S1**  Click here for additional data file
Genes (25): IL18RAP, SPART, SRSF3, RNF10, SEMG2, C5orf15, CST8, NRDC, ZNF319, WDR97, ZNF600, ANKRD36, MPIG6B, HOXA7, PRSS22, PHKG2, SERBP1, C4orf50, GCAT, BCAR3, HECW2, RTN1, MLN, CALHM2, PLXNA1

Column: uxad037_suppl_supplementary_table_s1a.pdf-480-LOC653145
Caption: the pSS group compared with the control group, which are shown in Fig. 1A, **Supplementary Table S1**  Click here for additional data file
Genes (26): DDTL, NIPAL2, DENND5B, FIGNL2, ZFHX3, ARHGEF35, TRIM29, DLAT, MORF4L2, POLR3A, PPM1E, CPAP, WDSUB1, CARMIL3, ZNF404, CLDN8, SPOCD1, BCL2L10, GAREM1, ZBTB44, ETFB, SIK2, TXNDC8, ZNF547, CXCL5, ARX

Column: uxad037_suppl_supplementary_table_s1a.pdf-481-LOC728734
Caption: the pSS group compared with the control group, which are shown in Fig. 1A, **Supplementary Table S1**  Click here for additional data file
Genes (25): CPB2, ACOT7, FMN1, MLH3, OR51F1, LDHAL6A, ARAP2, TMEM151A, AQP12B, PPP2R2C, GDF9, B3GALT2, PEX11G, CER1, UCHL5, SIGLEC8, BTBD8, PLCL2, ERG28, DEFB132, LRFN5, TMEM52B, PREPL, TRARG1, UGT1A5

Column: uxad037_suppl_supplementary_table_s1a.pdf-482-LOC648153
Caption: the pSS group compared with the control group, which are shown in Fig. 1A, **Supplementary Table S1**  Click here for additional data file
Genes (23): SFRP1, RSL24D1, SPATA31C1, WFDC9, MUC13, TMEM253, DXO, C2CD4A, NUDT8, TBC1D12, WFIKKN1, SNX13, EPPK1, CDH23, KRTAP3-1, E2F2, AMN, SPAG5, PDXP, ATP8B3, SLC1A3, C19orf12, MARK3

Column: uxad037_suppl_supplementary_table_s1a.pdf-483-LOC729350
Caption: the pSS group compared with the control group, which are shown in Fig. 1A, **Supplementary Table S1**  Click here for additional data file
Genes (26): MOV10L1, PTPDC1, RFX4, SPATA3, TAS2R41, MLC1, GKAP1, LPCAT1, MYOM1, PPP1R14A, C8B, TGFB1, PHKA1, SUSD2, TRMT11, ZNF841, TMED3, KIN, PADI3, SDC4, SERPIND1, AQP7, ATPAF2, PTPRF, YIF1B, ZMYND19

Column: uxad037_suppl_supplementary_table_s1a.pdf-486-C21orf33
Caption: the pSS group compared with the control group, which are shown in Fig. 1A, **Supplementary Table S1**  Click here for additional data file
Genes (21): LEPROT, ANKRD13B, AGAP3, ANGEL2, CCHCR1, YKT6, CEP44, CREB3L3, ARSG, SLC7A2, UBA5, MIS12, CCT8L2, SLC30A9, PBX2, INCA1, CA1, KCTD8, DMBT1, MUCL1, NOL12

Column: uxad037_suppl_supplementary_table_s1a.pdf-487-LOC730754
Caption: the pSS group compared with the control group, which are shown in Fig. 1A, **Supplementary Table S1**  Click here for additional data file
Genes (22): LSS, BID, FFAR3, FZD10, LYG2, C1orf174, OR2B6, BMPR1A, HCST, DCDC1, BPNT1, HOXC9, EXOC4, FAM153A, TCHHL1, PFKL, EPN2, MLF1, COX11, TFIP11, SAMD3, SLC25A39

Column: uxad037_suppl_supplementary_table_s1a.pdf-488-MRPS18A
Caption: the pSS group compared with the control group, which are shown in Fig. 1A, **Supplementary Table S1**  Click here for additional data file
Genes (24): MRFAP1L1, AKNAD1, DPEP3, PKN2, IQSEC1, BTG4, RETREG2, VSTM2A, JMY, POLR2J, HTR3B, RASL11B, PWP2, SLC3A1, PNISR, RNF141, BCL2L11, RNF2, KIR2DL1, HSD17B10, CNMD, MYCN, EMC3, ZNF507

Column: uxad037_suppl_supplementary_table_s1a.pdf-489-LOC400236
Caption: the pSS group compared with the control group, which are shown in Fig. 1A, **Supplementary Table S1**  Click here for additional data file
Genes (23): KLK7, TMEM117, EIF3CL, GNPDA2, LYLDT1, NEURL3, CPSF2, JAG2, CGGBP1, CHCHD4, EME2, RPLP2, STIM2, ODF4, LCE1E, EVX1, SLC38A7, FNDC9, AVPR2, OBP2B, HIC1, CT45A1, IFT38

Column: uxad037_suppl_supplementary_table_s1a.pdf-490-AP3M1
Caption: the pSS group compared with the control group, which are shown in Fig. 1A, **Supplementary Table S1**  Click here for additional data file
Genes (21): SEPTIN5, NRDE2, FDPS, SLC44A1, RREB1, LCN2, WDR5B, RAC3, RALB, TJP1, SEC14L2, H4C12, LIX1, DIABLO, AKR1C8, DLST, PTPRS, ADAMTSL5, H4C6, GALNT14, SFTPA1

Column: uxad037_suppl_supplementary_table_s1a.pdf-491-KLHL26
Caption: the pSS group compared with the control group, which are shown in Fig. 1A, **Supplementary Table S1**  Click here for additional data file
Genes (26): HS6ST1, NOTCH3, NEK1, LRAT, DZANK1, APAF1, RBM10, P2RX6, GABPA, GOLIM4, NOL10, TAGLN3, C20orf204, FOXD3, RPS24, RPRD1A, ADAMTS8, GSTT2, GIMAP7, ARMC10, VPS45, DSG2, BEND2, KHDC4, AMOTL2, XRCC3

Column: uxad037_suppl_supplementary_table_s1a.pdf-492-DKFZP781G01
Caption: the pSS group compared with the control group, which are shown in Fig. 1A, **Supplementary Table S1**  Click here for additional data file
Genes (24): TRMT9B, RFESD, PIGG, SPRR2A, COLGALT2, POLR3GL, PTPN1, PODN, RPS21, TMEM50B, UBE2B, DISC1, C2orf78, RBP4, FBXO25, ZAN, NAPRT, NFKBID, LARP4B, CRAMP1, GYPC, GOLM2, ZBTB6, PRAM1

Column: uxad037_suppl_supplementary_table_s1a.pdf-493-MDM4
Caption: the pSS group compared with the control group, which are shown in Fig. 1A, **Supplementary Table S1**  Click here for additional data file
Genes (26): CLPSL1, HDAC2, RPE65, GNRH1, MIB1, RNH1, ACTR10, BCL6, PXMP2, LMNA, OBSL1, DDX5, SMAD1, NLRP6, KLHL17, RNF168, TMSB4X, AHR, DHX8, ECHDC3, POLR1H, DHTKD1, THOC1, GPRC5C, NSRP1, CCDC9B

Column: uxad037_suppl_supplementary_table_s1a.pdf-494-ALPPL2
Caption: the pSS group compared with the control group, which are shown in Fig. 1A, **Supplementary Table S1**  Click here for additional data file
Genes (29): ZNF317, C20orf144, INO80C, ASAP2, SERPINI1, ESRRA, TDRD12, FBXO10, RWDD4, VAV2, DCLK3, ZSCAN22, RBBP7, SCGB1D1, LILRB5, CYSTM1, OR4M2, SLC13A2, POLR1A, BDKRB2, LAMTOR5, ZNF197, TRPC3, MTMR3, ALAS2, OR4F16, RMC1, ZMAT2, SLC30A4

Column: uxad037_suppl_supplementary_table_s1a.pdf-495-PDE6D
Caption: the pSS group compared with the control group, which are shown in Fig. 1A, **Supplementary Table S1**  Click here for additional data file
Genes (22): ZNF697, REDIC1, EHMT1, ADAMTS5, SULT1B1, AMIGO2, TMEM106C, PAK1IP1, ARHGAP12, ANO7, OR1E2, ARF4, BMI1, ANP32D, INSR, EBAG9, RDH12, PSMC1, SAA2, VN1R4, DNAH7, TMEM86B

Column: uxad037_suppl_supplementary_table_s1a.pdf-497-SH3GL1
Caption: the pSS group compared with the control group, which are shown in Fig. 1A, **Supplementary Table S1**  Click here for additional data file
Genes (25): BKGD, ACSL5, CDKN2A, USP46, C16orf86, PRRG2, CTSW, ATAD2, LMX1A, NUDT1, ALG10B, HEXIM1, FADD, CILK1, SLC38A9, YIF1A, GPR83, SLC6A8, IRAK2, DARS2, CD24, FKBP7, SPHK1, HECTD4, PGGHG

Column: uxad037_suppl_supplementary_table_s1a.pdf-498-FLJ46020
Caption: the pSS group compared with the control group, which are shown in Fig. 1A, **Supplementary Table S1**  Click here for additional data file
Genes (24): NPTXR, ARMCX4, ZNF512, RPRD1A, ZNF823, RHBDL1, APOL5, TPD52L3, FXR2, PRKAB2, TANGO6, RAB20, ATG16L1, C9orf40, TGFA, DNMT1, ITGA2, MAPKAP1, SLC39A6, ADAMTS14, PRKCI, NCKIPSD, HLTF, KRABD4

Column: uxad037_suppl_supplementary_table_s1a.pdf-499-SPDEF
Caption: the pSS group compared with the control group, which are shown in Fig. 1A, **Supplementary Table S1**  Click here for additional data file
Genes (28): VPREB3, SIRT6, SLC19A3, KIFC3, MAPK9, AHSG, PAN2, PPP1R1B, KMT2C, ANK1, C8orf58, CCDC85A, ZNF709, ZBTB32, KRTAP19-2, NBPF15, RGSL1, PIAS2, KIF20B, GPR18, FGF21, SH3BP5, HMGCS1, VWA8, POTEE, HMGA2, TMEM97, SLC32A1

Column: uxad037_suppl_supplementary_table_s1a.pdf-500-LOC652708
Caption: the pSS group compared with the control group, which are shown in Fig. 1A, **Supplementary Table S1**  Click here for additional data file
Genes (28): ACTL8, CD300LF, NFATC4, TPST1, DEFB129, ACTL10, CATSPERG, GPR132, TBC1D9B, CCDC14, MYOCD, FECH, EPAS1, TENT2, MED24, POLR1F, BMP4, RANBP17, OR1S2, VIL1, MAP4K2, RAB29, TBC1D2B, GUSB, SLC46A3, MPZ, INSM1, AK1

Column: uxad037_suppl_supplementary_table_s1a.pdf-501-FAM13AOS
Caption: the pSS group compared with the control group, which are shown in Fig. 1A, **Supplementary Table S1**  Click here for additional data file
Genes (21): SEC23A, SRP14, SELENON, TEDC1, DHX57, LURAP1, VPS13A, HTR4, ENOPH1, PPIC, DDX10, KDELR1, TMPRSS5, PNMA8B, BRME1, TOP6BL, FAP, CLCC1, ZKSCAN3, MS4A10, ARMS2

Column: uxad037_suppl_supplementary_table_s1a.pdf-502-ZC3H12C
Caption: the pSS group compared with the control group, which are shown in Fig. 1A, **Supplementary Table S1**  Click here for additional data file
Genes (24): SMTNL1, EIF4EBP3, RAB5C, ATRAID, PENK, TAMALIN, TMA7, CA14, TACSTD2, SOX5, KLLN, OR2Y1, TGFB3, DEFA6, RNF166, HMGCLL1, GPATCH8, FUNDC2, C8orf34, RIMBP3B, PROSER1, FNDC1, GAR1, PCDHA6

Column: uxad037_suppl_supplementary_table_s1a.pdf-503-DDI1
Caption: the pSS group compared with the control group, which are shown in Fig. 1A, **Supplementary Table S1**  Click here for additional data file
Genes (22): EPHA7, RIMKLB, PTGS1, STIM1, OR4A16, HOXD11, RAB4A, ERP44, ADARB1, VCX2, H2BW2, CDH16, TRAF6, KRTAP19-4, PTGS2, OOEP, ARFGAP1, OR4S1, GIPR, RPP40, CFAP119, CAMTA2

Column: uxad037_suppl_supplementary_table_s1a.pdf-505-COL5A2
Caption: the pSS group compared with the control group, which are shown in Fig. 1A, **Supplementary Table S1**  Click here for additional data file
Genes (23): ATP4B, HIPK4, FRK, OGT, PTH2R, MEGF10, GIT1, ELAC2, GPRASP2, OR4S2, PM20D2, ZNF534, SLC25A27, SLC33A2, MIXL1, MTMR4, PRAMEF19, KLHL1, VDAC2, MTMR8, RIPOR3, PGBD2, HSPB8

Column: uxad037_suppl_supplementary_table_s1a.pdf-507-LOC652540
Caption: the pSS group compared with the control group, which are shown in Fig. 1A, **Supplementary Table S1**  Click here for additional data file
Genes (25): LYRM9, BAIAP2L2, ZNF599, PLAAT1, LYPD4, MOCS3, PRTFDC1, EXT1, TMEM207, CHAC2, ACAD9, PFDN5, ZNF579, EYA1, TSPAN19, NUP58, FSD1L, ATP2C1, SMPD2, MINK1, UBXN2A, SKOR2, PEX1, CREB5, ELFN1

Column: uxad037_suppl_supplementary_table_s1a.pdf-508-EIF5B
Caption: the pSS group compared with the control group, which are shown in Fig. 1A, **Supplementary Table S1**  Click here for additional data file
Genes (24): CHUK, CD151, UCP3, AKR7L, FEM1C, SEMA4B, CLDN15, S100A2, BCKDHB, ATRNL1, RASSF1, CNGB1, BSND, CYP20A1, TUBB8, SRR, HOXB2, SSH3, RFK, GABARAPL1, DGKH, ARSA, ENG, SHROOM1

Column: uxad037_suppl_supplementary_table_s1a.pdf-509-LOC100132811
Caption: the pSS group compared with the control group, which are shown in Fig. 1A, **Supplementary Table S1**  Click here for additional data file
Genes (21): BAG1, PRKAR1B, PSMA7, EPN1, XG, ZP3, PCDHGA3, AQP10, MYOD1, DYNC2I2, PLCB4, TRAK2, SPRN, BOLA2, BIVM, ARSH, ZNF418, ADAMTS17, KLF17, CTC1, WIF1

Column: uxad037_suppl_supplementary_table_s1a.pdf-510-C10orf32
Caption: the pSS group compared with the control group, which are shown in Fig. 1A, **Supplementary Table S1**  Click here for additional data file
Genes (22): SPINT3, CFAP251, ENHO, PRB3, RAD9B, NRAP, PLAC9, ST8SIA4, ZFR, ZNF18, ZEB1, FCRL3, TMEM143, GC, FAM177A1, PEAR1, OR5C1, TBCC, PRKRA, KRT28, SACK1H, SRM

Column: uxad037_suppl_supplementary_table_s1a.pdf-511-TMEM33
Caption: the pSS group compared with the control group, which are shown in Fig. 1A, **Supplementary Table S1**  Click here for additional data file
Genes (30): DEFB121, PHAF1, MBNL3, IPO13, MYH3, SLX4, CPN1, ADRA2C, HDHD3, UBALD2, IL3RA, GCM2, PDIA4, ACHE, FLCN, ZNF213, PGM5, BSX, MED4, OVCA2, KSR2, FMC1, GPR17, GRK5, HEXIM2, PSAP, CCDC38, AKAP5, TRAPPC1, SIKE1

Column: uxad037_suppl_supplementary_table_s1a.pdf-512-LGALS9B
Caption: the pSS group compared with the control group, which are shown in Fig. 1A, **Supplementary Table S1**  Click here for additional data file
Genes (25): MAP1LC3B, EIF4EBP1, IER5, ZHX2, SI, ZNF117, SLC25A40, TMEM158, FAM221B, SETDB1, GOLGA4, VSIG2, ZNF17, H2BC14, MS4A2, NOX3, OR56A3, CCDC121, HSPA5, TMCC3, KANSL3, LAMB1, ZNF85, NFYB, HACL1

Column: uxad037_suppl_supplementary_table_s1a.pdf-513-LOC646774
Caption: the pSS group compared with the control group, which are shown in Fig. 1A, **Supplementary Table S1**  Click here for additional data file
Genes (28): SULT6B1, CXADR, CACYBP, SEC23B, TIMM23B, TAS2R16, PARP4, HK1, POMT2, TMEM94, MAFF, HYDIN, MSTN, PPP2R2B, NEB, ZNF511, OTOP2, RBM42, RAD23B, SYNC, ZNF654, FBXW9, TNNT2, FKBP8, SSR1, MBD3, PTPN23, POLR3D

Column: uxad037_suppl_supplementary_table_s1a.pdf-514-FAM108C1
Caption: the pSS group compared with the control group, which are shown in Fig. 1A, **Supplementary Table S1**  Click here for additional data file
Genes (22): PAGE1, BRCC3, PGAP4, TOR2A, STYK1, WAPL, FAM78A, SPATA32, NUP62, RWDD3, ZRSR2, UTS2, MAOA, EPB41L4B, KLHL42, RGP1, PPWD1, ZNF551, NDUFAF2, STK24, GAB1, ZFHX2

Column: uxad037_suppl_supplementary_table_s1a.pdf-516-HIP1
Caption: the pSS group compared with the control group, which are shown in Fig. 1A, **Supplementary Table S1**  Click here for additional data file
Genes (27): BRMS1L, CARS1, FMO3, KXD1, ARR3, MYLK, EEF1AKMT2, CD300LB, SERTM1, FAM153A, IFT80, AMER3, ATP5PD, C12orf60, HSPB2, SFMBT2, ICMT, NRK, KIAA1210, BRCA1, ENOX2, SNX7, FBXW10B, ZDHHC5, EIPR1, METTL2B, LMAN2

Column: uxad037_suppl_supplementary_table_s1a.pdf-520-DAAM1
Caption: the pSS group compared with the control group, which are shown in Fig. 1A, **Supplementary Table S1**  Click here for additional data file
Genes (24): SATL1, AGAP4, DPP4, TNFRSF12A, CNOT8, CHIC2, GYPE, LAGE3, ANAPC2, PATE1, CD3D, DSPP, OSM, SLC9A3, KAT2B, DERL2, SLC22A10, CGB1, ADARB2, ERAP1, GNB3, ELOA, GALNT11, ATXN3

Column: uxad037_suppl_supplementary_table_s1a.pdf-522-NOL6
Caption: the pSS group compared with the control group, which are shown in Fig. 1A, **Supplementary Table S1**  Click here for additional data file
Genes (26): NDUFA5, KCNJ12, GPR6, SIPA1L1, SCAF8, CD8A, SHPRH, OXR1, PXDC1, CLEC11A, ERH, MEST, NSUN2, BEND7, TNFRSF18, BLM, PMEPA1, AP3M2, CNOT1, SLC25A34, RBM27, RNF181, SIRT3, CENPK, CUEDC2, C1QTNF3

Column: uxad037_suppl_supplementary_table_s1a.pdf-523-ST7
Caption: the pSS group compared with the control group, which are shown in Fig. 1A, **Supplementary Table S1**  Click here for additional data file
Genes (26): THAP2, MAPRE2, GTF2H5, ARL5A, KBTBD8, INSC, NUPR1, PLA2G1B, PRTN3, PRTG, G2E3, PEX10, CREM, TUBGCP4, HSPB9, SCCPDH, C4orf51, CASP12, CDK10, PPIL3, ZNF830, VDAC1, TMEM225, ZNF286A, OR4A5, PRXL2B

Column: uxad037_suppl_supplementary_table_s1a.pdf-524-LOC100132323
Caption: the pSS group compared with the control group, which are shown in Fig. 1A, **Supplementary Table S1**  Click here for additional data file
Genes (24): CLDN4, PPFIA4, ZBTB48, LRRC75A, PELP1, UROC1, TSN, MYOC, PGA3, SPANXD, KLF16, ATP12A, ARHGEF5, MAFA, CYB5R4, GADD45A, OR4C12, ACY1, PLN, TTR, JAKMIP3, MAFG, TMCO4, SAPCD1

Column: uxad037_suppl_supplementary_table_s1a.pdf-525-LOC649813
Caption: the pSS group compared with the control group, which are shown in Fig. 1A, **Supplementary Table S1**  Click here for additional data file
Genes (21): LEAP2, COL11A1, MRGPRE, SEC24B, RCOR3, PRH2, BRMS1, SLC28A2, FUT1, C8G, SNRNP70, OR4F5, KDM6A, DVL1, OR5M1, LARP1, RHOV, CHTF8, ATRX, SSX3, PCDHGA8

Column: uxad037_suppl_supplementary_table_s1a.pdf-526-POU2F1
Caption: the pSS group compared with the control group, which are shown in Fig. 1A, **Supplementary Table S1**  Click here for additional data file
Genes (26): UGT2B11, CCL7, RBM39, ARHGEF25, CHTF18, ZMIZ1, POLR2A, TMC1, CIMIP2B, SERPINA11, CIDEC, SACK1C, S100A5, CCDC150, SLC35E4, ZNF577, DCAF5, STARD9, LRIG1, RGS6, GSDME, LRCH2, SFXN4, ZPLD1, OR10Z1, NUCKS1

Column: uxad037_suppl_supplementary_table_s1a.pdf-527-LOC100128256
Caption: the pSS group compared with the control group, which are shown in Fig. 1A, **Supplementary Table S1**  Click here for additional data file
Genes (24): FANCF, ZFP69B, WDHD1, ST8SIA2, OR51B2, SCN4B, GIGYF1, NGEF, PTPRM, OR10K1, MSX1, H2BC26, FANCG, HCN2, TMEM263, SMYD3, DOK3, KRTAP13-1, CLUL1, DYNLT5, NFE2L1, WDR53, IRX6, MIMS1

Column: uxad037_suppl_supplementary_table_s1a.pdf-528-SAAL1
Caption: the pSS group compared with the control group, which are shown in Fig. 1A, **Supplementary Table S1**  Click here for additional data file
Genes (23): RBMY1E, HNF1A, ATAD3C, KRT78, TEX10, LRRC8D, QPCTL, HNF4A, TLL2, PCSK4, ORAI2, RAD1, SMURF1, LRIG2, WEE1, CD44, SAMD7, TMEM131L, TMEM141, IL7, PLOD2, DRC4, TULP1

Column: uxad037_suppl_supplementary_table_s1a.pdf-529-RBMY3AP
Caption: the pSS group compared with the control group, which are shown in Fig. 1A, **Supplementary Table S1**  Click here for additional data file
Genes (22): SNRNP48, SP3, SIAH2, GIPC3, APOBEC4, SPRR2E, H2AC11, MCUR1, LIMS2, SLC71A2, ERVW-1, RETREG3, GLI3, MTA3, SDCBP, PAK4, CSRP3, CCL3L1, PTPRB, ARMC12, NEK7, EIF4G2

Column: uxad037_suppl_supplementary_table_s1a.pdf-531-WBP2
Caption: the pSS group compared with the control group, which are shown in Fig. 1A, **Supplementary Table S1**  Click here for additional data file
Genes (22): SMAD2, CCR9, AASDH, CYBA, SLFN14, EOLA2, COX7C, EDDM3A, PABIR2, INSL4, COL13A1, NPHP3, IL18BP, CFHR1, SCP2, GLT6D1, CCNL2, RAPSN, NEUROG2, EGR3, RNF43, NETO1

Column: uxad037_suppl_supplementary_table_s1a.pdf-532-PPFIBP2
Caption: the pSS group compared with the control group, which are shown in Fig. 1A, **Supplementary Table S1**  Click here for additional data file
Genes (22): ERCC6, GAGE1, SPMIP9, ERCC6L, PRRT3, TRIM37, PHF6, EXOC5, H1-10, ABHD1, SLC35D2, MYO18B, MEDAG, IL17REL, BCL2, GPM6A, SULT1C4, UBAP2, S100A4, KRTAP5-5, PRICKLE1, SYDE2

Column: uxad037_suppl_supplementary_table_s1a.pdf-534-MIR602
Caption: the pSS group compared with the control group, which are shown in Fig. 1A, **Supplementary Table S1**  Click here for additional data file
Genes (21): CACNB4, ZNF878, CCL21, TTI2, OS9, CDK15, TRA2A, ZFHX3, TEP1, CLASP2, POMGNT1, SPDYA, TAS2R43, RNF113B, ZNF816, TSEN15, TCF12, SZRD1, ZNRF3, ZNF845, CEL

Column: uxad037_suppl_supplementary_table_s1a.pdf-535-SLAMF6
Caption: the pSS group compared with the control group, which are shown in Fig. 1A, **Supplementary Table S1**  Click here for additional data file
Genes (22): PLP1, ARHGAP11A, LBX1, TMPRSS11E, DTX3, OR1L3, SPACDR, GDF1, MRPS18B, SMC2, SNX32, RNF149, SGCE, ATG16L2, TSPY2, GINM1, AMY1C, MBTPS1, FBXO44, PGLYRP3, NR1D2, STRBP

Column: uxad037_suppl_supplementary_table_s1a.pdf-536-C7orf51
Caption: the pSS group compared with the control group, which are shown in Fig. 1A, **Supplementary Table S1**  Click here for additional data file
Genes (22): ARL4A, ZNF519, DIPK1A, OR13C9, UBAC1, CLEC4G, GFRA4, TRMT2A, ZNHIT3, TIE1, TAF6, BDH2, ANGPTL4, ACTL7B, GABBR2, CCKBR, B3GNT2, EIF3A, TRADD, PAG1, SLFN13, TNNC1

Column: uxad037_suppl_supplementary_table_s1a.pdf-537-MIR1179
Caption: the pSS group compared with the control group, which are shown in Fig. 1A, **Supplementary Table S1**  Click here for additional data file
Genes (21): CIB1, DNAJC9, ZNF283, GPS1, C8orf74, BLOC1S5, ZW10, ATG13, WNT10A, TYW3, INPP5J, SLC7A9, GEMIN7, CD1B, ZC3H13, RB1, STX3, HMGB3, CTNND1, KRTAP10-1, OSBPL3

Column: uxad037_suppl_supplementary_table_s1a.pdf-538-LOC642826
Caption: the pSS group compared with the control group, which are shown in Fig. 1A, **Supplementary Table S1**  Click here for additional data file
Genes (23): FBXO11, SLC22A2, SEL1L, GUCY1A1, CDH11, POTEF, LMBRD2, TSPAN14, RCOR2, PLA2G6, CBLL2, TRIM24, FRS3, FAM135A, FMOD, HOMER2, GEMIN8, TK2, DHX37, STK17A, OOEP, RAB3GAP2, NEURL2

Column: uxad037_suppl_supplementary_table_s1a.pdf-539-LOC653878
Caption: the pSS group compared with the control group, which are shown in Fig. 1A, **Supplementary Table S1**  Click here for additional data file
Genes (27): TMEM101, DLK2, DNAH17, TBXA2R, TACC2, COMTD1, EIF4E2, APOA1, DEFA1, AMT, CXorf58, PRMT2IP, GABPB1, KRT32, PRDM9, VCPKMT, NEFH, CD79B, DDX47, MAZ, MEIS1, MVP, GCGR, PRKCB, TSPAN1, RABIF, SLC9C1

Column: uxad037_suppl_supplementary_table_s1a.pdf-540-LOC100132829
Caption: the pSS group compared with the control group, which are shown in Fig. 1A, **Supplementary Table S1**  Click here for additional data file
Genes (22): LRRC23, YDJC, ACSM2B, HEPH, CUL2, SLC9A2, HOXD9, RPUSD4, C17orf78, MICAL1, C7, ZIK1, MUC2, CNOT4, DPP10, DEFB109B, SPIN4, SLC5A9, STMN2, LPL, CD3G, RIBC1

Column: uxad037_suppl_supplementary_table_s1a.pdf-541-LOC100132518
Caption: the pSS group compared with the control group, which are shown in Fig. 1A, **Supplementary Table S1**  Click here for additional data file
Genes (21): MSLN, PDCD6, VAX2, CDHR4, PPP1R7, TMIGD1, FHDC1, HMGXB4, GK, KY, HOXA10, TNNI2, SPARCL1, TMEM165, EIF1AD, PF4V1, LYZL6, GTF2E2, PLP2, ZNF518A, CCDC82

Column: uxad037_suppl_supplementary_table_s1a.pdf-542-RIC3
Caption: the pSS group compared with the control group, which are shown in Fig. 1A, **Supplementary Table S1**  Click here for additional data file
Genes (25): CIMIP4, CYB5R2, RETSAT, PGBD4, UQCRB, PITRM1, BTBD10, C3orf52, ZSCAN12, PPP1R14D, CSNK1G1, HEMGN, CENPT, CXCL13, CT47A6, ARHGAP22, ZCWPW1, PPIL4, ZBTB49, ANP32E, UFC1, ZMPSTE24, KRTAP5-10, OLFML3, CCT6B

Column: uxad037_suppl_supplementary_table_s1a.pdf-543-CCDC52
Caption: the pSS group compared with the control group, which are shown in Fig. 1A, **Supplementary Table S1**  Click here for additional data file
Genes (22): DAAM2, CPED1, MARCKS, ZNF454, CSH1, KLHL23, ZNF691, PI4K2A, MMEL1, ANGPTL5, MS4A3, UBP1, ATG12, FBXO48, GALE, PRPF38A, NOP56, COL19A1, EXOC7, TEDC2, CLXN, ZC3H13

Column: uxad037_suppl_supplementary_table_s1a.pdf-544-LOC730288
Caption: the pSS group compared with the control group, which are shown in Fig. 1A, **Supplementary Table S1**  Click here for additional data file
Genes (26): BAZ2A, LRRN2, NUBP1, NUDT2, KCTD3, PLTP, FAF2, ZNF793, PLIN5, TTF1, ZFP69, FAM219A, MLXIPL, CCDC120, FBP1, FAAH2, SPEF1, ANK3, PRELP, KPNA5, GAD2, BMP8B, VPS37D, EPHA2, FHOD1, CEPT1

Column: uxad037_suppl_supplementary_table_s1a.pdf-545-YOD1
Caption: the pSS group compared with the control group, which are shown in Fig. 1A, **Supplementary Table S1**  Click here for additional data file
Genes (21): GLB1, HMGN1, TMEM200C, AHSP, EMC1, REG1A, DOLK, ARID4A, SOX2, BHLHE22, PPP2R2A, UPK3BL1, DMRT2, NRBP1, PDXK, CMA1, FAM161A, PLAAT3, LEFTY2, MED17, NUFIP1

Column: uxad037_suppl_supplementary_table_s1a.pdf-546-TRPC4
Caption: the pSS group compared with the control group, which are shown in Fig. 1A, **Supplementary Table S1**  Click here for additional data file
Genes (27): HNRNPAB, RTL1, TMEM273, DNAAF9, TMIE, MED21, WHAMM, COX16, OSBPL8, MAGEB5, FAM151A, TBX20, RNF144A, PCYOX1L, TRPC4AP, NUP133, EHD3, ZBTB26, FCER2, NADSYN1, IKZF5, WASF3, KCNJ10, NPAS3, ZC3H6, MRNIP, CORT
